Gene lists read by software from the paper's tables and supplementary files (Rummagene). Names were converted to human gene symbols, whatever the organism studied; row order is not kept.

Genes (9): ZNF469, AXIN1, SOX11, GAPDH, CCND1, KLF5, E2F5, PPARG, E2F1
Column: 12864_2019_6055_MOESM11_ESM.xlsx-Used_primer-GENE_Name
Caption: key factors involved in adipose differentiation. These included E2F1, E2F5, PPARγ, GSK3β, CCND1, AXIN1, SOX**11**  Table S8. Validation of mRNA-seq using RT-qPCR. (XLSX 28 kb)

Genes (8): SOX11, KLF5, ZNF469, GSK3B, CCND1, E2F5, E2F1, AXIN1
Column: 12864_2019_6055_MOESM11_ESM.xlsx-Result_and_correlation_analysis-Target_Name
Caption: key factors involved in adipose differentiation. These included E2F1, E2F5, PPARγ, GSK3β, CCND1, AXIN1, SOX**11**  Table S8. Validation of mRNA-seq using RT-qPCR. (XLSX 28 kb)

Paper: PMC6720933
